Paper: PMC8566729 (part 1 of 8)
Gene lists read by software from the paper's tables and supplementary files (Rummagene). Names were converted to human gene symbols, whatever the organism studied; row order is not kept.

Column: Table_8.xlsx-hsa-miR-23a-3p-249_Validated_target_genes_of_hsa-miR-23a-3p_in_miRTarbase; Table_9.xlsx-hsa-miR-23a-3p-249_Validated_target_genes_of_hsa-miR-23a-3p_in_miRTarbase; Table_7.xlsx-hsa-miR-23a-3p-249_Validated_target_genes_of_hsa-miR-23a-3p_in_miRTarbase
Caption: (Supplementary Materials 7–9), and miR-92a-3p has the most target ASD risk genes (Table 1, **Supplementary Material 8**)  Click here for additional data file
Genes (247): BCAP29, PIK3R1, TXNL4A, SMAD3, SPRY2, BAZ2A, TMEM170A, FNIP1, TNRC6A, FAM91A1, TNPO1, ZNF704, PDIA6, RPS5, GTF3C4, KIAA1210, ZNF426, ZNF701, ZNF669, TOPBP1, ADAM9, KIF22, SESN2, UQCRFS1, FOXR2, FZD5, ZIK1, EN2, CCT5, PTPDC1, ZNF138, SMAD5, MTAP, ZNF319, MAP1B, FOXO3, RPL7L1, BRWD1, ABCD1, POM121C, DOCK4, ST7L, LEMD2, C2orf69, GMPS, ZNF682, PKM, SEMA6D, PSAP, VCAM1, WEE1, ZNF117, CSDE1, TLR6, FUT4, XIAP, CRLS1, CCL8, SOD2, SWAP70, ACSS3, SSR1, PTGFRN, TXNIP, SLC27A4, MT2A, IL6R, GJA1, STT3B, ATAT1, ZCCHC2, QSER1, LDHB, CHUK, CD302, P2RY11, VAV3, FANCG, PAFAH1B3, FAM222B, GRTP1, ARL6IP1, MCU, SCAMP2, HCFC1, DNAJC21, RPRD2, DCP2, USP5, ADD3, DYNLL2, RPP14, BTLA, TERF2, ZNF550, S100A7A, NOL11, TMED7, NLK, FBN2, CEP57L1, HRG, TBL2, HNRNPUL1, TOR1AIP1, G6PC1, ZNF281, TOP1, PIGM, ZNF208, FAU, STARD7, IRF1, ADAM17, H3C2, CNN2, TNFAIP3, ACTN4, MMGT1, ERBIN, BSDC1, HIP1R, TCF25, STAT3, PLAG1, ZNF578, NEK6, RPSA2, ZNF267, ATP5F1A, HES1, HS2ST1, NUFIP2, TSC1, SOCS6, ZNF253, NLGN4X, POU4F2, EGLN3, TSNAX, MGAT5, SERINC3, TPM3, ADAM28, FASTKD5, SLC35G3, TNFAIP8, RGS5, PTPN11, ZNF273, USP34, ATXN7L3B, LAMP1, MYH10, DSTN, IMPDH2, STAMBPL1, CELF1, HSP90AA1, KLF12, NUP153, CXCL8, CXCL12, PTPN14, ZNF485, C8orf58, HMGB2, HMGN2, ZNF275, RPS4X, LMAN2, KDM3B, ETNK1, STS, TMEM64, GNAI3, SLC6A15, LPAR1, SSRP1, FASTKD1, NDUFV3, RNF38, FLNA, HIVEP1, PNRC2, PTEN, PSMC3, SNTG1, ZNF268, MYH2, TRRAP, FAS, PDCD6IP, PPIC, PPARGC1A, HNF1B, FOXA1, PEX26, ASNS, LDHA, GGA3, DDX5, APAF1, ZBTB10, MYH4, GNB2, HAPLN1, ITPKC, RNMT, JMJD1C, MCFD2, KIF20A, LRP5, LMNB1, CENPM, SDHD, CAMKV, KLF10, THUMPD3, MC2R, MEF2C, ZNF257, DYNC2LI1, TRIM63, FOXM1, PPP2R5E, SPTY2D1, UBALD1, MRPS34, RESF1, NACC1, HMGCS1, SLC6A6, CNOT6, FSD1L, FKBP4, CNOT1, CNOT9, RNF111, GLS, CDH1, KLF3, HOXB4, GRK2, MYH1, TRIM59, MYC

Column: Table_8.xlsx-hsa-miR-23a-3p-21_Autism_risk_genes; Table_9.xlsx-hsa-miR-23a-3p-21_Autism_risk_genes_in_salivary_gland
Caption: (Supplementary Materials 7–9), and miR-92a-3p has the most target ASD risk genes (Table 1, **Supplementary Material 8**)  Click here for additional data file
Genes (21): MEF2C, DOCK4, NLGN4X, CSDE1, SLC27A4, ACTN4, RNF38, SSRP1, MYH10, TOP1, ERBIN, PTPN11, PTEN, KDM3B, TERF2, CNOT1, HCFC1, JMJD1C, TSC1, TRRAP, NACC1

Column: Table_8.xlsx-hsa-miR-23b-3p-322_Validated_target_genes_of_hsa-miR-23b-3p_in_miRTarbase
Caption: (Supplementary Materials 7–9), and miR-92a-3p has the most target ASD risk genes (Table 1, **Supplementary Material 8**)  Click here for additional data file
Genes (320): TSNAX, GNS, JAK1, HS2ST1, TNRC6A, RB1, CRKL, FNIP1, DHX57, HACL2, SERINC3, CDK2, CCT7, STS, ZNF281, INTS11, GAPDH, TNFAIP3, FSD1L, ANKRD17, CD302, TAB3, TRIM59, SEMA6D, PRKACB, PTK2B, TCP1, NUFIP2, DNAJC21, CAP1, RNF38, GNAI3, ATG12, HNRNPK, CENPM, TXNIP, ZNF275, PI4KB, UNC45A, ETS1, STAT5B, SSR1, SUPT7L, ADAM17, ZNF268, ZNF253, RGS5, EN2, NSD1, TMED7, DOCK4, NPM1, VCAN, SDHD, RPL7L1, SOCS6, ABCF1, DIAPH1, PPARGC1B, ETNK1, HMGCS1, SOS1, HERC3, CNOT6, SIRT1, HMGB2, BRWD1, ATP5F1A, ZNF704, ZNF485, PRDX3, SRC, FOXR2, CDC20, SLC35G3, EMC1, ATXN7L3B, HAPLN1, MED4, ZNF550, AARS2, SSRP1, MAP4, C2orf69, RAB5B, PTPDC1, NOL11, MSH6, EWSR1, ZNF682, MC2R, ZIC5, PPM1A, RACK1, ZNF138, ZEB1, ATF7IP, USP31, ARL6IP1, PHF10, RPRD2, C11orf68, RPSA2, RAF1, PDCD6IP, PIK3R1, CUL4A, DMTN, KLF10, CEP57L1, TCF25, FLNA, RPP14, NMT1, HMGA2, SWAP70, ERBIN, RPL22, KIFBP, ACSS3, CELF1, VCAM1, FAM222B, SYDE2, ZNF117, LMAN2, DYNC2LI1, IFT38, CHUK, GNA12, PCMTD2, NLGN4X, RPL19, ZNF319, CDCA8, ABCC1, HNRNPUL1, STAMBPL1, CRLS1, CEP104, SNRPC, RUNX2, DHX33, PTEN, ZNF273, DGCR2, SLC6A15, PLAG1, TAB2, FAM91A1, PLAU, WEE1, ACTN4, CATSPERB, MMGT1, THUMPD3, STK11IP, CCNG1, PPP1CB, KDM1A, VHL, CMTM4, RBPMS2, AP4B1, G3BP2, ZNF267, MPV17, EIF4A1, MAP1B, ZNF701, ZNFX1, CDC73, PNN, BLOC1S2, ZNF257, TMEM170A, DDX47, STARD7, ZNF208, KLHL2, MED13L, LMNB1, ZNF669, ZIK1, PANK2, TPM3, ARFIP1, VAV3, RNMT, ITFG1, DNMBP, NOTCH1, GTF2I, TGIF1, PRR14L, BBS12, P2RY11, MT-CO1, UQCRC2, TOR1AIP1, RRAGD, PPIC, C8orf33, ECH1, HK1, COPA, SLC16A1, JMJD1C, BCL7B, TNPO1, NDUFV3, DDX27, PSMD14, TPCN1, CPEB3, PRPF6, CA2, NACC1, E2F4, RRAS2, ZCCHC2, HNRNPL, MCFD2, ITPR3, LASP1, SORCS2, ZMYM2, EP300, ILF2, SLC9A6, TSR1, CCDC88C, GRK2, INPP4A, BTLA, G3BP1, POM121C, MGAT5, RNF111, E2F1, PTGFRN, QSER1, CSDE1, TNFAIP8, GTF3C4, CEPT1, BSDC1, TBL2, LBR, C8orf58, ZNF578, PNRC2, CNN2, ATXN10, DCP2, MTAP, SESN2, CCNB2, MET, SNU13, IMPDH2, FBN2, CLTA, PSAP, UBR3, S100A7A, TLR6, DSTN, ACAT1, PRAP1, BCL2L1, ADAM28, HIF1AN, EEF1A1, DNAJC5, FAM168B, MLLT6, PTPN14, GHITM, PDIA6, TNRC6B, WDR54, AMOTL1, PLOD1, USP5, SBF1, KIAA1210, ALDOA, RPS27A, NOTCH2, ACVR2B, RPN2, SPTY2D1, ABCC4, ATP1A1, CYB561D1, DYNLL2, BCS1L, GJA1, RMND5A, ADD3, H4C15, FUT4, SOD2, TMEM64, DONSON, UQCRFS1, MARCKS, RAD51, GANAB, KANSL1, XPO1, CPSF7, TOPBP1, WWP2, AKAP11, PRDX1, PIGM, SNTG1, ZNF426

Column: Table_8.xlsx-hsa-miR-23b-3p-27_Autism_risk_genes
Caption: (Supplementary Materials 7–9), and miR-92a-3p has the most target ASD risk genes (Table 1, **Supplementary Material 8**)  Click here for additional data file
Genes (27): ILF2, ATP1A1, NACC1, GTF2I, HNRNPK, TNRC6B, MET, CSDE1, SLC9A6, DOCK4, CCNG1, KANSL1, RNF38, NSD1, JMJD1C, ACTN4, NLGN4X, ERBIN, EP300, XPO1, PTEN, CCDC88C, SSRP1, ANKRD17, SBF1, MED13L, ZMYM2

Column: Table_8.xlsx-hsa-miR-483-5p-143_Validated_target_genes_of_hsa-miR-483-5p_in_miRTarbase
Caption: (Supplementary Materials 7–9), and miR-92a-3p has the most target ASD risk genes (Table 1, **Supplementary Material 8**)  Click here for additional data file
Genes (141): MAP4K2, DPP8, GPC6, PEX26, ZNF101, RNF20, SMARCD1, SRF, ZNF677, FN3K, PHF20, TRAF1, PTPN14, MINDY1, ZNF276, PLIN3, RHOA, ZNF708, TAOK1, PCSK9, CACNG8, TIMM29, DENND6A, TIMM22, ZNF662, ZNF384, CAPZB, MCRIP2, SPON2, ART4, KREMEN1, QNG1, EMC8, IGDCC3, APOBEC3F, CBS, G3BP1, ZFAND4, ABHD15, RRP36, ZNF70, VHL, SLC35B2, NAV1, TRAT1, API5, ARGFX, SLC26A2, PPDPF, ALCAM, AKAP6, C19orf47, RNF19B, RO60, FOXJ2, ZYG11A, PGAM4, ZNF556, MIOX, GPR156, HINFP, NDUFV3, GMEB1, NEK8, ZMYM1, SRSF10, MLLT6, HAND2, P4HB, SACK1H, FHIP2B, MUC3A, PRRT2, GRK3, ZYG11B, THAP1, RASSF9, CLSPN, CKB, RSBN1L, MAVS, NCBP2, TNFAIP8, WDPCP, BORCS7, RHOBTB3, PDGFRA, MLLT1, KLHL27, PURB, IPO9, NTMT1, PRKN, MAPKAPK2, BARHL1, PGAM1, ORMDL2, IL21R, ZNF793, GNE, NFIX, SUSD1, LAYN, FAHD1, PSPH, MAPK3, ATP5MC1, CCS, LYPLA1, ILDR1, ETV7, GDE1, PLEKHG2, GUCA1B, LARS1, MLXIP, NUCB1, KANK2, ZNF813, ALG10B, YIPF4, FLYWCH2, GFRA1, UTP6, LMOD3, ZNF747, POLR3A, STX6, SPPL3, BACE2, KIAA1549, XPC, IFNAR1, HEATR5A, MACC1, HIC2, PTMA, NOTCH3, TRMT9B, FOXC1, SYT7

Column: Table_8.xlsx-hsa-miR-483-5p-8_Autism_risk_genes
Caption: (Supplementary Materials 7–9), and miR-92a-3p has the most target ASD risk genes (Table 1, **Supplementary Material 8**)  Click here for additional data file
Genes (8): TAOK1, PRKN, MAPK3, GPC6, NFIX, XPC, CBS, POLR3A

Column: Table_8.xlsx-hsa-miR-15a-5p-717_Validated_target_genes_of_hsa-miR-15a-5p_in_miRTarbase
Caption: (Supplementary Materials 7–9), and miR-92a-3p has the most target ASD risk genes (Table 1, **Supplementary Material 8**)  Click here for additional data file
Genes (714): TPM2, RTN4, ATAD5, CDC37L1, ZNF449, RNF138, SLCO3A1, CAPZA2, ZFP28, ATP6AP1, USP53, SNCG, HNRNPA1L2, TET3, GPR27, DNAJC9, SLC9A1, PPIP5K2, FGF7, LUC7L3, CLU, CANX, SZRD1, HCFC2, CABIN1, PLAG1, RNF38, STRADB, ACTR1A, RACGAP1, GDI2, PPP1R11, EIF1AX, TMEM214, AP3M1, DYNLL2, TIMM13, MAP4K2, WIPI2, FLCN, LRPPRC, B4GALT1, HNRNPA2B1, DCTN5, USP15, DICER1, TADA2B, TSPYL2, ELK4, PLEKHA1, ZCCHC3, GALNT1, ACOX1, TRIM28, HSPA1A, BRCA1, KIF5B, PDE4D, FGF2, ADRA2B, NOTCH2, GOSR1, AVL9, PDCD6IP, GANAB, RALGAPB, USP3, GGA3, PNPO, C1orf21, PLPP3, IFT74, MTMR4, CDKN2B, TSC22D2, ARMC12, RASEF, ASH1L, PURA, AXIN2, CDKN1A, EDC3, ADORA3, KIF23, BRWD1, E2F3, CBX2, ENTPD7, GTF2H1, CEP55, CHIC1, CADM1, SRPRB, UBE2Q2, EXT1, RECK, AP5Z1, CALU, SUN1, ANKMY1, RBBP6, RAB40B, ZNF585B, TECPR2, KPNA3, HAPSTR1, BSG, PTAR1, CDS2, CDC27, HNRNPA1, DLGAP3, ARHGAP12, ZNF367, L2HGDH, KLHDC10, CAMSAP1, HOXA10, HMBOX1, GOLGA5, NNT, PHKA1, SIDT2, CASK, EFNB2, XKR7, POLDIP3, NCKAP1, WIPF1, RBPJ, PRKAA1, ZNF622, TRMT9B, WT1, TLE4, VCL, GATAD2A, MYB, LYSET, NAPG, IL10RA, POLR2E, PHC3, TARBP2, ITPR1, CTDSPL, UCP2, EZH1, HIGD1A, RIF1, PDIA6, CLSPN, HPF1, MAFK, UGDH, RNMT, DCAF17, SIRT4, ATP13A3, OTUB1, ANKRD36, RAB15, PRKCD, C11orf24, SNRPB2, BCL2L12, LSM11, GABARAP, CUL3, SALL1, JARID2, TRIM35, PDHX, EN2, DEMA1, GNG12, RIMS3, SMAD7, TM4SF1, PHF19, KIF3B, CUL2, LANCL1, GPR180, SPRED1, MYBL1, GPRC5A, LDAH, BTRC, STK38, FLOT2, VPS4A, YRDC, ZBTB33, SIK1, CMTM4, RNF168, KLF4, FOXO1, ANKRD13B, PREB, TNFSF9, CREBL2, ASXL1, RAD23B, STX17, YWHAH, ZNRF1, ASNSD1, OCRL, RAPH1, ATG9A, GCLM, GPATCH8, ZNF704, SNX16, TMEM135, DLK1, EIF2B2, FURIN, YAP1, IPPK, ZNF460, DMTF1, ARCN1, TLK1, B3GNT2, AMOT, SKI, SHOC2, DMPK, IVNS1ABP, PRICKLE2, CD274, CDK6, ZBTB16, USP42, SLC7A5, RHOV, BZW1, RET, FYRD1, TUBB2A, RFK, RAB9B, ZNRF3, RPL14, NOL4L, EPCIP, NEGR1, YTHDC1, MKX, PPM1A, PPP6R3, BDNF, MIB1, HOXC8, CLUH, CRKL, RAB11FIP2, DDX3X, NFIC, CCDC80, MINK1, PDCD4, ATXN7L3B, MLLT6, ASGR2, PCMT1, MSH2, CDK1, PDIK1L, TKTL1, FOXK1, SYNRG, PISD, MTFR1L, JUN, LAMP2, LRRFIP2, SRPK1, UBE4A, CALD1, BACE1, CRIM1, MTMR3, TFAP2A, SEC63, PRIM1, MAPK6, RIDA, ACTR2, DENND6A, DDX3Y, PSAT1, RPL36, MOB4, RUNX1T1, FBXO3, CDADC1, LRIF1, CLIP4, ODC1, MCL1, CDC25A, AMOTL1, CLEC2D, NUFIP2, ZFHX4, RAP2C, DECR1, PHLPP1, CLCN3, HERC6, PEDS1-UBE2V1, RNH1, FBXL18, SLC35E2B, LURAP1L, IFNG, GSG1, RNASEL, ARHGAP32, TPM3, HYOU1, KLF6, CPSF7, APP, EFTUD2, JPT2, USP48, MAP3K7, ACTR3B, BTG2, VEGFA, GSK3B, CASKIN1, ENTPD1, VPS26C, TBC1D20, MCFD2, TBCCD1, CHMP3, SERBP1, CPEB3, DYRK3, CCND2, REL, PIM1, GABPA, KLC2, TMEM161B, CHEK1, FZD6, TMEM184B, CCT6B, OSCAR, REPIN1, KATNAL1, E2F7, RARB, NFKB1, TPI1, UBE2Q1, CNKSR3, CCNYL1, WDR13, KLHL40, SCAMP5, ECHDC1, SNX6, SPTLC1, FAM229B, PRIMPOL, CDCA4, MAPKAPK2, TOB2, SSU72, HSPA4L, STXBP3, CPNE1, ZDHHC16, KLHL15, SLC25A29, BTN3A3, ANAPC16, BAZ2A, CBX6, PRDX3, CACUL1, H2BC12, RPS6KB1, SEC61A1, BCL7A, ETNK1, PNRC2, C1orf226, MBD4, FBXL20, CHD4, PEX12, GOLPH3L, CD2AP, RPRD2, PRKAR2A, BAG4, DNAJC10, KRT33B, CCND1, HSP90B1, ILRUN, CD180, WNT3A, PRRC2C, CARD10, DOCK11, XTBD1, ACVR1B, ARHGDIA, DPP8, CDV3, ARIH1, ITGA2, BMI1, SUPT16H, LITAF, N4BP1, TFB1M, UGT2B4, CSNK1E, IRF4, PNISR, TNRC6B, NUCKS1, PI4K2B, TM9SF2, PANK1, KPNA1, PTPRJ, SOWAHC, CARM1, PAFAH1B1, LAMC1, LUZP1, GLP2R, ZNF91, CCDC83, SESTD1, RS1, NAA25, MED11, PPIG, FASN, RCAN3, TASP1, RGPD5, PSMB5, DNAJA1, CDK17, PAGR1, CBFA2T3, CARD8, NCOR2, CCNT1, MTHFR, CLCC1, FGFR4, SLC35A1, PCF11, TRAK1, PABIR2, PIP4P1, AGO2, MTNAP1, IRAK1BP1, SOCS5, RUBCN, GRAMD2B, SCAMP4, SRPRA, SNTB2, UGP2, CHAC1, TTC1, UBN2, IKBKG, DMRT2, MAP2K3, ATG14, ODF2L, PLRG1, RHOT1, VAV2, UBE3C, ETFRF1, ASXL2, PLEKHB2, USP31, H3-3B, DSTYK, SLC2A3, TGFBR3, SLC39A9, FRYL, PLA2G2D, ATF2, SOX5, PABIR3, ZBTB34, PNN, RAB23, BCL2, PDCD1, MRPL40, TCF3, TRAM1, ABL2, VOPP1, AP2B1, FZD9, CXCL10, TNFAIP1, TBPL1, ATP5MC3, HNRNPDL, TMEM109, AKT3, MSL1, ZNF267, TRMT13, PPIL1, MATCAP2, CEP63, GNB1, RPRD1B, GNAT1, KIF1A, TM7SF3, ALDH3B1, PWWP2A, CBX4, HSPA1B, OSGEPL1, MLXIP, PTPRD, TMEM138, NR2C2, TAOK1, TBC1D14, SMAD3, THRAP3, CPAP, RPS5, TUBB, CNN3, ZNF559, HMGA2, DIAPH1, AHNAK2, RPS6KA3, TAF13, C2orf42, AURKAIP1, SH3BP4, PPP6C, H2BC21, CDC14B, NT5DC1, PMS1, WEE1, PNPLA6, TBL1XR1, ZNF691, PRMT2IP, ZBTB10, TMEM100, CYLD, RAB3IP, BHLHE40, U2SURP, ANAPC13, PIK3R1, POM121C, TP53, TXNIP, HOXA3, OGT, ABHD2, HSPE1-MOB4, CREG1, UBE2H, PHYHIP, CA8, MN1, VSIR, CCNE2, GRB2, ZMAT3, CHMP4B, ACVR2A, SNX11, PPP2R5C, ORC4, COP1, MIGA1, NUP50, CCNE1, HSDL2, SEC24A, PHKB, FCF1, RELT, AFF4, ZNF391, PGD, TIA1, IER2, SLC29A1, CSDE1, LRIG2, SBNO1, FKBP1A, ZNRF2, ZNF620, SSRP1, SLC25A22, ENTPD6, RUSF1, CYP26B1, KANK1, AKAP11, SLC9A6, CDC42SE2, PRSS21, CPEB2, PLPBP, SLC35B3, BSPRY, ABCC6, ASCC1, DIPK1A, SRSF1, NIPAL2, RNF149, RAMAC, SREK1, GNAL, CREBRF, SLC25A12, CYB561A3, LRRC57, OMA1, HDHD2, GABARAPL1, NR6A1, TLL1, KMT2D, RNPS1, RAB21, CCDC88C, ZBTB5, REXO1, TMEM69, RASSF5, PAK2, RPP30, NOP2, TMEM245, OSBPL3, VPS45, HEYL, SKAP2, HDGF, PSKH1, TTLL5, RASSF2, AGO4, HSPA8, RCOR1, HACE1, PHLPP2, POLE4, CRK, WNK3, CHUK, SMURF1, PSMC4, AKR1B10, PAG1, CCNT2, PAFAH1B2, NAB1, UBE2V1, ZNF275, HAUS3, ZNF284, PEDS1, HMGA1, RAD51C, POU2AF1, PRDM4, SMDT1, YWHAQ, MSANTD4, PEX13, VPS33B, SETD1B, AMER1, UBR3, MYO5A, SELENOI, SYPL1, YIPF6, EPM2AIP1

Column: Table_8.xlsx-hsa-miR-15a-5p-70_Autism_risk_genes
Caption: (Supplementary Materials 7–9), and miR-92a-3p has the most target ASD risk genes (Table 1, **Supplementary Material 8**)  Click here for additional data file
Genes (70): CADM1, WNK3, ASH1L, USP15, NEGR1, SUPT16H, TET3, MBD4, SOX5, AGO2, LRPPRC, SRPRA, IFNG, CUL3, DDX3X, DMPK, KLC2, JARID2, AFF4, UBN2, MIB1, RNF38, OCRL, NCKAP1, CSNK1E, ZBTB16, UBE3C, CCDC88C, RIMS3, ARHGAP32, SLC9A6, SETD1B, OGT, RPS6KA3, PAFAH1B1, SLC25A12, TNRC6B, UBE2H, ITPR1, SMURF1, RNPS1, APP, KATNAL1, SSRP1, CASK, SKI, GSK3B, BCL2, PRICKLE2, ZNF559, TAOK1, SLC7A5, TBL1XR1, BTRC, PDCD1, MYO5A, ADORA3, PAFAH1B2, KIF1A, EXT1, RALGAPB, KANK1, AGO4, PAK2, CSDE1, SIK1, RASSF5, DLGAP3, MTHFR, DCTN5

Column: Table_8.xlsx-hsa-miR-20a-5p-1071_Validated_target_genes_of_hsa-miR-20a-5p_in_miRTarbase
Caption: (Supplementary Materials 7–9), and miR-92a-3p has the most target ASD risk genes (Table 1, **Supplementary Material 8**)  Click here for additional data file
Genes (1065): CAPZA2, FEZ2, DIAPH2, ABCG8, CCND2, H2BC5, PAK6, PFKFB2, LIAS, ZNF417, CRTC3, SLC28A1, DNTTIP2, RBM41, ATAT1, RAB10, PDRG1, LUZP2, TFAM, TMEM200C, CAPN15, ANKH, NEK8, SMOC1, ATG16L1, RFXANK, ZNF800, RMND1, MYLIP, AAK1, DCPH1, GPR183, MOSMO, AGFG2, SESN3, TMEM100, RBM12B, CDKN1A, GPR157, STX4, ZMYM1, FEM1A, CLOCK, CCDC71L, BTBD2, KIF2C, USP28, CEP104, SOD2, MPHOSPH8, TNRC6B, DUSP2, PDPK1, MFSD8, UBC, ZNF385A, VCPKMT, GLO1, GNB5, HIF1AN, STK17B, NUP98, MAPK1, UEVLD, TMEM131L, CHURC1, SALL3, BCL2L2, PKNOX1, NR2F6, TAX1BP1, LYSMD3, PPP1R12B, ZBED1, MLXIP, FOXJ2, INPP5F, KIAA0232, FAHD1, AP3D1, DTX2, TTC9, TPRG1L, FAM117B, PANK3, GBP3, RPF2, TRIM37, HNRNPR, ADD1, C9orf40, CCDC47, TM4SF5, RPL18A, TPM4, TMEM64, AP3S2, SF3B3, ADSS2, VEZF1, FRMD6, ULK1, ZC3H12C, NME6, ZBTB25, TP53INP1, NRAS, EGR2, PPP1R15B, YBX1, ARID4B, MARCHF6, MAD1L1, PPP2R2A, ZBTB6, BNIP2, CPS1, CASP2, SNTB2, NR2C2, RFXAP, SGMS1, F3, POFUT3, CNOT4, MYLK3, PBXIP1, ZNF35, CRY2, SKIL, CHIC1, FAAP24, LYPD6, SLC16A9, ISY1, ZBTB5, COIL, CRISPLD2, TGFBR1, TNFAIP1, MPPE1, GPN2, PARD6B, ADAR, PIP4K2A, CCDC88C, ZFYVE9, ANKRD33B, SLC25A44, E2F1, MAPK9, FNBP1L, PNRC1, NCAPD2, PRRG4, EIF2S1, CSNK1A1, ATG2B, MAP3K12, BTF3L4, TMEM167A, ELAVL2, TMOD3, ISCA2, PTP4A1, CCSER2, RNF34, THEM4, SORCS2, APP, METTL8, C1orf50, VPS26A, STAT3, DCAF8, XYLT2, DYRK2, CDK16, GNS, PCNX4, ITCH, PTGIS, UBE2C, TBC1D17, GPR137B, CYLD, ARL9, E2F5, SUGP1, CDT1, RAB22A, ACOT9, COX5A, KCNB1, USP3, BCL2, FAXC, IQSEC1, TWF1, FICD, NBL1, TNRC6A, AKAP11, DHODH, PRKD3, SSRP1, ABCA3, PLEKHO2, C11orf68, PRICKLE4, SLC5A3, KDM4D, CAVIN1, FOXQ1, MKRN1, ZNF454, TRIM32, CRK, EMC1, ENTPD4, ANKFY1, DAPK3, BTN3A3, MT-ATP6, BCL2L11, P3H4, MYH9, IFNAR1, CIT, CEP97, ATP2B1, MTF1, ANKRD52, XIAP, SKI, NACC2, KLF6, PRR14L, SOCS5, MYO1F, HOXD11, TMEM123, ZNF7, SGTB, RRM2, PHAF1, RLIM, MCC, MFN1, NRBP1, ZNF174, TMEM138, TBL1XR1, KIT, EIF5A2, TNKS2, RAB3IP, RUNX1, CEP43, MSMO1, RPRD2, SAMD9L, C6orf120, SOCS7, USP10, GTF2H3, ZNF681, MRPS10, RAPGEF4, PKD1, COX19, BAGE5, ZNF598, TRAPPC14, ACSL4, AGMAT, RB1CC1, LDLR, MAP3K2, KLRD1, GINS4, CERS2, ZNF770, BCAS4, IL17RC, LAMTOR1, XTBD1, NUP188, TMEM127, UBXN2A, ARHGAP42, NIBAN1, ZNF597, CBX1, MAP3K5, NAXE, ABCA1, RNF19B, SRSF2, TMEM245, LSM3, DLG5, BRMS1L, RPL31, SSX2IP, FOXRED2, HMGB3, LRPAP1, RAB11FIP1, DORIP1, TMEM267, MICOS10-NBL1, ZMAT3, PPARG, ZBTB7A, METTL22, RAN, F2RL3, ASB1, ENPP5, SRCAP, PHTF2, SYNJ2BP, PNPLA4, TENT4B, HAUS8, C17orf75, PHF8, TCF7L2, UXS1, ERAP1, TPK1, CRCP, GRAMD1A, ZBTB4, PPAN, ZNF280C, CEP57, DLC1, CYCS, GNAS, TCEA1, SYNPO2L, ZBTB37, CCND1, YTHDC1, SON, SAMD8, PKMYT1, ALDH18A1, BTN3A1, U2SURP, WEE1, PPP2R1A, NKIRAS1, FGF7, BRI3BP, LEPROT, CPT1A, ZNF264, GABPB1, NETO2, CYBRD1, ZNF780A, MKNK2, OXR1, ZNF682, CEP72, ETF1, LY6G5B, ATP1B3, BTN3A2, USP16, MSH3, LRRD1, SLC30A1, BHMT2, FMNL3, USP32, TMX4, CABLES1, MTMR9, ZNF786, QSOX1, ETV1, MAPRE3, EREG, GPR155, ZNF446, DENND11, PCLAF, MLLT1, SIRPA, ANKIB1, PIP4K2C, RRAS2, KIF23, SACS, SMIM13, PCMTD1, NFKBIB, SLC25A46, WDR1, TRIM65, PLXNA1, RB1, CCDC6, KIAA0513, UBFD1, CCL5, A1CF, DNAJB13, PDHB, MED18, CFL2, PITPNA, TCEAL1, FHIP2A, ACVR1B, STAC2, N4BP1, FAM89A, SLC25A33, SEC16A, FBL, SUCO, HYCC2, TRAPPC10, PTPN23, RRN3, ARPC2, TIMP2, C9orf78, L2HGDH, NARS1, NAP1L1, ACAP2, GTF2IRD2B, ARHGAP12, ORAI1, ZFYVE21, ORAI2, DDX5, FRS2, MAPKAPK5, ZNF12, CMPK1, ARHGAP35, SERINC1, RGMB, PTEN, SCAMP5, NUDT21, MANEAL, MAP3K14, DENND5B, MAK16, RACGAP1, GOLGA2, OCIAD1, HOOK3, BAMBI, ATL3, PTGER4, STIL, ATXN7L3B, YOD1, ARAP2, TRIM8, KCND3, GPATCH11, SPTLC2, GTF2H2C, SERF1A, WDR73, CENPQ, ATG14, PTPRS, CCL1, ABI2, GDF11, PRKACB, FHDC1, ZNF652, SLK, SERF1B, ARFGEF2, SLC1A5, MINK1, CKAP2, ANKS4B, MRS2, ARL1, GBF1, FBXL7, CLEC12B, PAIP1, RNGTT, ACOX1, TP53, ZNF107, PHF6, CDK19, WAC, POLM, ATP6V0E1, TNIP3, PLAGL2, RAB42, PCNX2, TET3, CTSA, CBX5, UBR5, DNAAF10, TLR7, GATA6, AKTIP, SEMA7A, PPP6R3, TNFRSF10B, RESF1, SUSD6, SMAD7, TMEM134, DPYSL2, AGO1, BBX, MEF2D, SLC7A11, FBXO48, PRKG1, ZBTB9, BMP2, FXYD5, ERGIC2, MUC17, WNK3, TENT5C, TMEM38A, POLQ, XIRP2, TNFRSF21, RPS6KA5, C18orf32, PAQR5, OCRL, KLF10, ARCN1, PAFAH1B1, ZBTB18, ZNF202, TOPORS, FLNA, GID4, PPP1R3B, KIAA1191, CAV1, TMBIM6, ACER2, CSDE1, CPOX, SMAD6, KATNAL1, PRPF4, MIDEAS, ORMDL3, EPS15L1, ANKRD13C, KIF26B, CREB1, C2orf69, REEP5, DDHD1, MORC1, HMGB1, MCL1, NTN4, KPNA2, MAN1C1, LRRC58, ITGA2, BZW1, EIF2B2, KPNA6, WASL, PRNP, FBXO31, STK11IP, MTPAP, MAP7, FHL3, OLAH, TBC1D15, SCAMP2, PLRG1, LRIF1, DNAL1, KIF6, LAPTM4A, KCNMB1, BACH1, ACTR2, SLCO5A1, ASB16, RBL2, MORF4L1, NIPA1, PYGB, RABGAP1L, TMX3, ZNF354B, PCBP2, RNF115, YWHAZ, DNAJB6, PPP3R1, PHYH, PHLPP2, BMP8B, TSR1, LIMK1, TRAF3IP2, PDZD11, PDE4C, FOXJ3, ZBTB33, UGCG, LPGAT1, PARD3, GATAD1, ZNFX1, RFC3, PHC1, SLC35F6, AP1G1, NAA50, BTG3, SPRED1, FEM1C, OSTM1, CRIM1, TMEM97, MDM2, TLCD3A, MICB, RFK, GIGYF1, ELK4, CCDC30, KLHL27, SESN1, SCD, KLHL28, IKZF5, EZH1, PRXL2A, AFF1, BTG2, CD47, ZDHHC20, SLC6A4, LLPH, ANKRD12, NCOR2, SEC23A, LZIC, CCP110, MIXL1, CAPRIN2, B4GALT2, FBXO3, RPRD1A, REEP3, SPIB, RPS27, INSIG1, TXK, TDRD3, C3orf38, TRAPPC2, SMAD5, JAK1, TSKU, BKGD, FCHO2, KLHL20, REV1, DNAJC27, RNASEH1, CCNB1, POLR1B, TSG101, GRK7, SARAF, ZRANB1, RBL1, UBE2V2, INTS3, B2M, ECI1, ATXN1, PTPDC1, APOH, RORA, PRRC2C, HMG20A, ICA1L, SP2, TADA2B, DSPP, TSPAN6, RGS5, LASP1, CDIN1, BLTP2, GAK, PRKCB, HECA, USP48, DNM1L, POLR3F, ADAT2, LPAR2, DCTN6, WIPF2, DRAXIN, FYCO1, ZNF785, DNAJB4, E2F2, ZNF578, CCDC137, PLS1, CCDC198, TMEM67, ADGRL3, PTGFRN, ZNF514, VPS13C, POFUT1, VTI1A, TOMM20, RAB30, FEM1B, MYPN, RPL30, CTSS, UBE2Q2, EPAS1, NFATC2IP, TXLNA, IER3, HYPK, FOXK1, ZNF180, FKBP14, SIK1, HSPA4L, ZNF331, PURB, GPRIN3, PMAIP1, TGOLN2, RPL17-C18orf32, KLF3, TRIP10, KCNA7, ARHGEF7, SNAP47, CNOT7, EEA1, SPCS1, PGK1, SANBR, PVR, SLC25A28, MTRFR, DPY19L4, GRK3, GEMIN8, COX6B1, ZYG11A, PEA15, CDIPT, RAP2C, ZNF706, YIPF4, PSD3, LDHD, ATG2A, SGPL1, TMEM9B, RBBP7, CLIC4, CMTR2, KMT2B, ZNF426, H2BC11, MYC, SREK1IP1, N4BP2L2, HEXIM1, ATAD2, RPL17, E2F3, HMBOX1, NUFIP2, ZNF398, EIF4A2, MAGOHB, MIDN, CD28, POLR3A, CYB5A, ZFYVE26, PURA, HAUS2, MAP3K3, NHLRC3, DNAJB9, NPNT, MED17, SERF2, SLC22A23, RAB12, NFAT5, VEGFA, ZNF280B, EFCAB14, PTPRO, PRIM1, CNOT6L, ISOC1, MAP2K3, ZNF665, ALDH9A1, DNAJC28, EEIG1, SP4, CLIP4, TUBB, FOXC1, ZNF93, TGFBR2, WWC1, ABHD15, WSB1, SH3BP5, PTGES3, VPS53, MFSD2A, AGO3, TMEM242, PSMD2, REST, HAS2, CTR9, RPL14, AKR7A2, EGLN3, DPP9, POGZ, SLC30A7, PPP6C, TIMM17A, CHSY1, IFNAR2, UNK, DNMT1, GRPEL2, EIF4H, HS3ST1, FAF2, F2R, RUNX3, ZNF70, KRT10, RPL21, QKI, TTPAL, RBM20, ITGB1, ABHD18, SSH2, CHD9, PLEKHM3, THBS1, RTN2, HMGB2, GTF2IRD2, GAB1, RHOC, HIP1, KCNK6, SLC35F5, CADM2, DNAJC10, SLAIN2, PEAK1, EMSY, UQCRC1, GOLGA1, SH3GLB1, WDR37, RCCD1, ADGRE2, ZNF532, RABEP1, CEP170, F2RL1, NUP214, ARSJ, TXNIP, CBX8, SESN2, ACBD5, NUGGC, DCTN5, PIGO, FZD9, SHOC2, SLC12A6, ABHD2, TIPE1, KCNJ8, POLR3G, KMT5B, RNF216, CCDC125, ZNF347, SELENBP1, IRF2, LRP12, PXK, RAB5B, UBOX5, SLC4A7, ICMT, GPAM, ARHGEF18, PTPN4, RPA2, ABL2, QRFPR, RANGAP1, EFCAB11, NPAT, PFKP, ENTPD7, EPHA4, NABP1, MTMR3, CAMK2N2, FOXK2, HIF1A, LAMC1, PGM2L1, FJX1, VDAC1, OTUD4, CROT, SAMD12, WBP4, CHAF1A, DEGS1, HSPA8, RUNDC1, NUP35, TCF4, M6PR, PIWIL2, NAGK, NCOA3, ITGB8, SMAD4, MXI1, FBXO21, NRIP3, MASTL, RBM10, NR3C1, ZNF805, CERCAM, LIMA1, CAMTA1, MECP2, DDI2, HBP1, C15orf40, MYO1D, SIKE1, MELK, SACK1D, VPS50, ANKRD50, RSRP1, FAM241A, TRIOBP, CXorf38, LDHB, PRRG1, NFIB, BTBD7, RUFY2, TMEM196, NUDT3, ITPKB, NSD2, TANC1, CNKSR3, GNPTAB, CEP120, MAVS, DSTYK, BICD2, MED16, PLEKHM1, SOX4, GABBR1, ACADSB, WDR89, MRPL13, GJA1, SPOPL, SAMTOR, DCBLD2, KDM6B, AGO4, BLOC1S3, RPS27A, RRAGD, SQSTM1, DUSP18, PDGFB, FMNL2, LGSN, FBXL5, EXO5, KLHL15, DIS3L, GDI2, ESR2, RPS10, IRAK4, ELOC, BSCL2, ARHGAP1, RTF2, EIF4G2, MIMS1, NIN, MORF4L2, PRKAR1A, SEMA4B, DYNC1LI2, C14orf119, WDR53, ATP8B2, SENP1, BMPR2, MAN2B2, FBXO10, STX6, KLHL36

Column: Table_8.xlsx-hsa-miR-20a-5p-70_Autism_risk_genes
Caption: (Supplementary Materials 7–9), and miR-92a-3p has the most target ASD risk genes (Table 1, **Supplementary Material 8**)  Click here for additional data file
Genes (70): RLIM, KIT, PAFAH1B1, THBS1, MYH9, CCDC88C, RORA, WNK3, SSRP1, PRKCB, UBR5, MAPK1, KCNB1, CSDE1, EGR2, TNRC6B, LDLR, POLR3A, KMT5B, REEP3, GIGYF1, SIK1, DCTN5, CAMTA1, SMAD4, DPYSL2, PTEN, NSD2, SKI, POGZ, AGO1, KDM6B, ESR2, MCC, CDK19, ZFYVE26, TCF4, APP, TET3, DNM1L, TBL1XR1, AGO4, TRIM32, HNRNPR, BCL2, TMEM134, ELAVL2, KCND3, MECP2, RB1CC1, VEZF1, GLO1, NIPA1, CADM2, RAPGEF4, OCRL, SON, KATNAL1, AGO3, KIAA0232, TCF7L2, TOMM20, SRCAP, PHF8, PSD3, GNAS, MTF1, NFIB, WAC, EMSY
